Paper: PMC7951565 (part 3 of 3)
Gene lists read by software from the paper's tables and supplementary files (Rummagene). Names were converted to human gene symbols, whatever the organism studied; row order is not kept.

Column: mmc3.xls-Cross_Virus_ChIRP-MS-name
Caption: ChIRP-MS dataset: SARS-CoV-2-D1 (Huh7.5 24 h.p.i.), SARS-CoV-2-D2 (Huh7.5 48 h.p.i.), ZIKV-D2, DENV-D2, and RV-D2 (**Table S3**)  Table S3. Complete matrix of data for all proteins in all datasets, related to Figure 3Full data for all proteins in all datasets including multi-virus data, high-confidence interactomes, expanded interactomes, genome-wide CRISPR screen results, and presence in other datasets (such as UV-crosslinking data, PPI data)
Genes (2273): A1CF, A2ML1, AADAC, AARS1, AARS2, AASDHPPT, AASS, ABAT, ABCD3, ABCE1, ABCF1, ABCF2, ABCF3, ABHD10, ABR, ACAA2, ACACA, ACACB, ACAD10, ACAD8, ACAD9, ACADM, ACADS, ACADSB, ACADVL, ACAT1, ACAT2, ACBD3, ACIN1, ACLY, ACO2, ACOT1, ACOT13, ACOT2, ACOT7, ACOT9, ACOX1, ACP1, ACSF2, ACSL3, ACSL4, ACSM2B, ACSS3, ACTA1, ACTB, ACTBL2, ACTC1, ACTG1, ACTL6A, ACTN1, ACTN2, ACTN3, ACTN4, ACTR1A, ACTR2, ACTR3, ADAR, ADH5, ADK, ADPRS, ADRM1, ADSL, ADSS1, ADSS2, AFG3L2, AFP, AGFG2, AGL, AGMAT, AGO1, AGO2, AGR2, AHCY, AHNAK, AHSA1, AHSG, AIFM1, AIMP1, AIMP2, AIP, AK1, AK2, AK3, AK4, AKAP1, AKAP8, AKAP8L, AKR1A1, AKR1B1, AKR1B10, AKR1C1, AKR1C3, AKR7A2, AKR7L, ALAS1, ALB, ALDH18A1, ALDH1A1, ALDH1A3, ALDH1B1, ALDH2, ALDH3A2, ALDH4A1, ALDH5A1, ALDH6A1, ALDH7A1, ALDH9A1, ALDOA, ALDOC, ALKBH1, ALKBH5, ALPK2, ALYREF, AMT, AMY2B, ANKMY1, ANKS1B, ANKZF1, ANP32B, ANP32E, ANXA1, ANXA11, ANXA2, ANXA3, ANXA4, ANXA5, ANXA6, ANXA7, ANXA8L1, AP1G1, AP1M1, AP1S1, AP3D1, AP3M1, APEX1, API5, APMAP, APOB, APOBEC3B, APOBEC3C, APOBEC3D, APOBEC3F, APOBEC3G, APOE, APRT, AQR, ARCN1, ARF1, ARF3, ARF4, ARF5, ARG1, ARG2, ARHGAP1, ARHGAP23, ARHGAP5, ARHGDIA, ARHGEF1, ARHGEF2, ARID3A, ARIH2, ARL1, ARL6IP4, ARL6IP5, ARPC1B, ARPC2, ARPC3, ARPC4, ASCC2, ASCC3, ASNS, ASPH, ASPRV1, ASRGL1, ASS1, ATAD3A, ATAD3B, ATG3, ATIC, ATP1A1, ATP2A1, ATP2A2, ATP5F1A, ATP5F1B, ATP5F1C, ATP5IF1, ATP5MF, ATP5MG, ATP5PB, ATP5PD, ATP5PO, ATP6V1A, ATP6V1C1, ATP6V1E1, ATP8A1, ATPAF1, ATPAF2, ATXN10, ATXN2, ATXN2L, AZGP1, BAG4, BANF1, BAZ1A, BBS9, BCAM, BCAP31, BCAS2, BCAT2, BCCIP, BCKDHA, BCKDHB, BCKDK, BCLAF1, BCS1L, BDH2, BICC1, BIN1, BKGD, BLMH, BLVRA, BLVRB, BLZF1, BOLA2, BPHL, BPNT1, BTF3, BTF3L4, BUB3, BUD23, BUD31, BZW1, BZW2, C1QBP, C1orf35, C8orf33, C8orf82, CA2, CA3, CAB39, CACTIN, CACYBP, CAD, CALM1, CALM3, CALML3, CALML5, CALR, CALU, CAMK2D, CAND1, CANX, CAP1, CAPG, CAPN1, CAPN2, CAPNS1, CAPRIN1, CAPZA1, CAPZA2, CAPZB, CARHSP1, CARM1, CARMIL3, CARS1, CARS2, CASP14, CASQ1, CAST, CAT, CAVIN1, CBFB, CBL, CBR1, CBR3, CBR4, CBX3, CCAR1, CCAR2, CCDC124, CCDC47, CCDC51, CCDC9, CCNK, CCS, CCT2, CCT3, CCT4, CCT5, CCT6A, CCT7, CCT8, CD2BP2, CDC37, CDC40, CDC42, CDC50A, CDC5L, CDC73, CDK1, CDK11A, CDK18, CDK2, CDK5RAP1, CDK6, CDKN2AIP, CDSN, CDV3, CELF1, CENPV, CEP170, CEP290, CEP41, CFAP20, CFL1, CHCHD2, CHD1L, CHD2, CHD4, CHERP, CHI3L2, CHMP2A, CHMP4A, CHMP4B, CHORDC1, CHTOP, CIAPIN1, CIRBP, CKAP4, CKAP5, CKB, CKM, CKMT2, CLASP2, CLIC1, CLIC4, CLK3, CLPP, CLPX, CLTC, CLTCL1, CLUH, CLYBL, CMPK1, CNBP, CNDP2, CNN2, CNN3, CNOT1, CNOT11, CNOT2, CNOT9, COASY, COG1, COL1A1, COL1A2, COPA, COPB1, COPB2, COPE, COPG1, COPS3, COPZ1, COQ5, COQ8A, CORO1B, CORO1C, COX4I1, COX5A, COX5B, CPA4, CPNE1, CPNE2, CPNE3, CPOX, CPS1, CPSF1, CPSF2, CPSF3, CPSF4, CPSF6, CPSF7, CPT2, CRABP2, CRAT, CRIP2, CRK, CRKL, CRNKL1, CROCC, CRYAB, CRYZ, CS, CSDE1, CSE1L, CSK, CSNK1A1, CSNK2A1, CSNK2B, CSRP1, CSRP2, CSTA, CSTB, CSTF1, CSTF2, CSTF3, CTBP1, CTNNA1, CTNNBL1, CTNND1, CTPS1, CTSD, CTSL, CTTN, CUL3, CUL4A, CWC15, CWC22, CWC27, CYB5B, CYB5R3, CYCS, CYFIP1, CYP3A5, CYP51A1, CYRIB, CZIB, DAD1, DAP3, DARS1, DARS2, DAZAP1, DBI, DBN1, DBNL, DBR1, DBT, DCD, DCLK1, DCPH1, DCTN2, DCUN1D1, DCXR, DDB1, DDI2, DDOST, DDRGK1, DDX1, DDX17, DDX18, DDX19A, DDX19B, DDX20, DDX21, DDX23, DDX28, DDX39A, DDX39B, DDX3X, DDX3Y, DDX41, DDX42, DDX46, DDX47, DDX5, DDX50, DDX56, DDX6, DECR1, DEK, DENR, DERA, DERL2, DERPC, DES, DFFA, DHCR24, DHCR7, DHDH, DHFR, DHRS4, DHX15, DHX16, DHX29, DHX30, DHX36, DHX38, DHX57, DHX8, DHX9, DIABLO, DIMT1, DIS3, DIS3L2, DKC1, DLAT, DLD, DLST, DMD, DNAAF5, DNAH9, DNAJA1, DNAJA2, DNAJA3, DNAJB1, DNAJB11, DNAJC7, DNAJC8, DNAJC9, DNLZ, DNM1L, DNM2, DNMBP, DNMT1, DPM1, DPP3, DPYD, DPYSL2, DPYSL3, DRG1, DRG2, DSC1, DSC3, DSG1, DSP, DSTN, DTD1, DTYMK, DUSP3, DUSP9, DUT, DYNC1H1, DYNC1I2, DYNC1LI1, DYNLL1, EARS2, EBP, ECH1, ECHDC1, ECHDC3, ECHS1, ECI1, ECI2, ECPAS, EDC3, EDC4, EDF1, EEF1A1, EEF1A2, EEF1B2, EEF1D, EEF1E1, EEF1G, EEF2, EFHD2, EFL1, EFTUD2, EIF1AX, EIF1AY, EIF2A, EIF2AK2, EIF2B3, EIF2S1, EIF2S2, EIF2S3, EIF3A, EIF3B, EIF3C, EIF3D, EIF3E, EIF3F, EIF3G, EIF3H, EIF3I, EIF3J, EIF3K, EIF3L, EIF3M, EIF4A1, EIF4A2, EIF4A3, EIF4B, EIF4E, EIF4E2, EIF4ENIF1, EIF4G1, EIF4G2, EIF4G3, EIF4H, EIF5, EIF5A, EIF5B, EIF6, ELAC2, ELAVL1, ELMOD2, ELOVL5, ELP1, EMC1, EMC2, EMD, EMG1, EML4, ENAH, ENO1, ENO3, EPB41L1, EPB41L2, EPPK1, EPRS1, EPS8L2, ERAL1, ERGIC1, ERH, ERI1, ERLIN1, ERLIN2, ERMP1, ERP29, ERP44, ESD, ESRP2, ESYT1, ETF1, ETFA, ETFB, ETFDH, ETHE1, ETV3, EVPL, EWSR1, EXOSC3, EXOSC6, EXOSC7, EZR, FABP1, FABP5, FADS2, FAHD1, FAHD2A, FAM120A, FAM120C, FAM162A, FAM50A, FANCD2, FANCI, FARS2, FARSA, FARSB, FASN, FASTKD2, FASTKD4, FASTKD5, FAU, FBL, FBXW12, FDFT1, FDPS, FDX1, FDXR, FECH, FEN1, FERMT2, FES, FGB, FGG, FH, FIP1L1, FKBP11, FKBP1A, FKBP3, FKBP4, FLAD1, FLG, FLG2, FLII, FLNA, FLNB, FLNC, FMC1, FMR1, FN1, FN3KRP, FNDC3A, FNDC3B, FOXRED1, FSBP, FSCN1, FUBP1, FUBP3, FUS, FXN, FXR1, FXR2, FYTTD1, G3BP1, G3BP2, G6PD, GADD45GIP1, GAK, GALK1, GALK2, GAMT, GANAB, GAPDH, GARS1, GART, GATB, GATC, GATD3, GATM, GBA1, GBP1, GCAT, GCDH, GCLM, GCN1, GCSH, GDI1, GDI2, GEMIN4, GEMIN5, GFAP, GFM1, GFM2, GFPT1, GGCX, GIGYF2, GIPC1, GLB1, GLDC, GLO1, GLOD4, GLRX3, GLRX5, GLS, GLUD1, GLUD2, GLUL, GM2A, GMPS, GNAI3, GNB1, GNB2, GNL1, GOLGA3, GOLPH3, GOLT1B, GORASP2, GOT1, GOT2, GPD1, GPI, GPKOW, GPT2, GPX1, GRB2, GRB7, GRHPR, GRPEL1, GRSF1, GRWD1, GSDMA, GSK3B, GSN, GSPT1, GSR, GSS, GSTK1, GSTO1, GSTP1, GTF2E1, GTF2E2, GTF2I, GTF3C5, GTPBP1, GTPBP10, GTPBP3, GUF1, H1-10, H1-2, H1-3, H1-4, H1-5, H2AC14, H2AC20, H2BC13, H3C15, H4C1, HABP4, HACD3, HADH, HADHA, HADHB, HAGH, HAL, HARS1, HARS2, HAT1, HBB, HBS1L, HDAC1, HDGF, HDHD3, HDHD5, HDLBP, HEATR6, HECTD1, HELZ, HERC2, HEXIM1, HGD, HIBADH, HIBCH, HINT1, HINT2, HKDC1, HM13, HMBS, HMGB1, HMGB2, HMGCL, HMGCS1, HMGCS2, HMGN1, HMOX1, HNMT, HNRNPA0, HNRNPA1, HNRNPA2B1, HNRNPA3, HNRNPAB, HNRNPC, HNRNPD, HNRNPDL, HNRNPF, HNRNPH1, HNRNPH2, HNRNPH3, HNRNPK, HNRNPL, HNRNPLL, HNRNPM, HNRNPR, HNRNPU, HNRNPUL1, HNRNPUL2, HP1BP3, HPD, HPDL, HRNR, HSCB, HSD17B10, HSD17B11, HSD17B2, HSD17B4, HSD17B8, HSDL2, HSP90AA1, HSP90AB1, HSP90B1, HSPA1B, HSPA2, HSPA4, HSPA5, HSPA6, HSPA8, HSPA9, HSPB1, HSPBP1, HSPD1, HSPE1, HSPH1, HTATIP2, HUNK, HYAL1, IARS1, IARS2, IBA57, IDE, IDH1, IDH2, IDH3A, IDH3B, IDH3G, IDI1, IGBP1, IGF2BP1, IGF2BP2, IGF2BP3, IK, IL1RN, IL36G, ILF2, ILF3, ILK, ILKAP, IMMT, IMPA2, IMPDH2, INF2, INPP4A, INTS3, IPO4, IPO5, IPO7, IPO9, IQGAP1, ISCA1, ISCU, ISOC1, ISOC2, IST1, ITGB1, ITPA, IVD, IVL, JAGN1, JPT2, JUP, KARS1, KBTBD11, KDM2A, KHDRBS1, KHDRBS3, KHSRP, KIAA1210, KIAA1755, KIF13B, KIF1A, KIF1B, KIF1C, KIF21A, KIF2A, KIF2C, KIF5B, KLC1, KLC2, KLC4, KLHL17, KLHL41, KLRB1, KPNA2, KPNA4, KPNA6, KPNB1, KPRP, KRT1, KRT10, KRT13, KRT14, KRT15, KRT16, KRT17, KRT18, KRT19, KRT2, KRT23, KRT25, KRT27, KRT3, KRT4, KRT5, KRT6A, KRT6B, KRT6C, KRT7, KRT71, KRT72, KRT73, KRT75, KRT76, KRT77, KRT78, KRT79, KRT8, KRT80, KRT9, KTN1, KYAT3, KYNU, L2HGDH, LACTB2, LANCL1, LANCL2, LAP3, LARP1, LARP4, LARP4B, LARP7, LARS1, LARS2, LASP1, LBR, LDB3, LDHA, LDHB, LDHC, LETM1, LGALS1, LGALS3, LGALS7, LIAS, LIG3, LIMS1, LIN28B, LMAN2, LMCD1, LMNA, LMNB1, LONP1, LONRF1, LPP, LRBA, LRIT1, LRPPRC, LRRC40, LRRC47, LRRC59, LRRC7, LSG1, LSM1, LSM12, LSM14A, LSM14B, LSM2, LTA4H, LUC7L, LUC7L2, LUC7L3, LYPLA2, LYPLAL1, LYRM2, LYRM4, LYRM7, LYZ, MACF1, MACROD1, MACROH2A1, MAGEB2, MAGOH, MAGOHB, MAGT1, MAP1B, MAP1S, MAP2K1, MAP2K2, MAP4, MAP4K4, MAPK1, MAPK3, MAPRE1, MAPRE3, MARCKS, MARCKSL1, MARS1, MARS2, MAT2A, MAT2B, MATR3, MB, MBNL1, MBNL2, MCAT, MCCC1, MCCC2, MCM2, MCM3, MCM4, MCM5, MCM6, MCM7, MCRIP2, MDH1, MDH2, MDN1, ME2, MECR, MEMO1, METAP1, METAP2, METTL15, METTL16, METTL17, MEX3A, MFAP1, MGME1, MGST1, MGST3, MICALL1, MID1IP1, MIF, MIPEP, MITD1, MKI67, MKNK2, MLEC, MLF2, MMAB, MMS19, MMUT, MOB1B, MOCOS, MOGS, MOV10, MPST, MRM2, MRM3, MRPL1, MRPL10, MRPL11, MRPL12, MRPL17, MRPL2, MRPL21, MRPL22, MRPL23, MRPL24, MRPL28, MRPL3, MRPL37, MRPL38, MRPL39, MRPL40, MRPL41, MRPL43, MRPL44, MRPL45, MRPL46, MRPL48, MRPL49, MRPL54, MRPL55, MRPL9, MRPS15, MRPS18B, MRPS2, MRPS22, MRPS23, MRPS25, MRPS26, MRPS27, MRPS28, MRPS30, MRPS31, MRPS34, MRPS35, MRPS5, MRPS7, MRPS9, MRRF, MRTO4, MSH2, MSH6, MSI1, MSI2, MSMO1, MSN, MT-CO2, MTAP, MTCH2, MTDH, MTERF3, MTFMT, MTHFD1, MTHFD1L, MTHFD2, MTIF2, MTMR6, MTO1, MTOR, MTPAP, MTPN, MTREX, MTTP, MUC16, MVD, MVK, MYADM, MYBPC2, MYCBP2, MYEF2, MYG1, MYH1, MYH10, MYH14, MYH2, MYH3, MYH4, MYH6, MYH7, MYH9, MYL1, MYL11, MYL12A, MYL2, MYL3, MYL6, MYL6B, MYO5A, MYOF, MYOM1, MYOM2, MYOZ1, MYRFL, NAA10, NAA15, NACA, NADK2, NAGK, NAGS, NAMPT, NANS, NAP1L1, NAP1L4, NAPA, NAPG, NAPRT, NARS1, NARS2, NASP, NAXE, NCAPD2, NCAPG, NCAPH2, NCBP1, NCBP3, NCCRP1, NCKAP1, NCOA5, NDRG1, NDRG2, NDUFA12, NDUFA2, NDUFA5, NDUFA6, NDUFAF2, NDUFAF3, NDUFAF4, NDUFAF5, NDUFAF7, NDUFB10, NDUFS1, NDUFS2, NDUFS3, NDUFS7, NDUFS8, NDUFV1, NDUFV2, NEB, NEMF, NES, NF2, NFS1, NFU1, NFXL1, NHERF1, NIBAN2, NIPSNAP1, NIPSNAP2, NIT2, NLE1, NLN, NME1, NME2, NME6, NMRAL1, NMT1, NNT, NOA1, NOB1, NOMO1, NONO, NOP9, NOSIP, NOVA1, NPEPPS, NPLOC4, NPM1, NPM3, NQO1, NRAP, NRIP1, NRIP3, NSDHL, NSF, NSFL1C, NSUN2, NSUN4, NSUN5, NT5C3A, NT5DC1, NT5DC2, NT5DC3, NTMT1, NTPCR, NUBPL, NUCLEOLIN, NUDC, NUDCD1, NUDCD2, NUDT21, NUDT5, NUFIP2, NUMA1, NUP210, NUP43, NXF1, NXN, OARD1, OAS3, OAT, OCLN, OGDH, OGFR, OGT, OLA1, OR2Z1, OR3A2, OR5AK2, OSBP, OSTC, OSTF1, OTUB1, OTUD4, OXCT1, OXNAD1, OXSM, OXSR1, P4HB, PA2G4, PABPC1, PABPC3, PABPC4, PABPN1, PAFAH1B1, PAFAH1B3, PAH, PAICS, PAIP1, PALLD, PAPOLA, PAPSS1, PAPSS2, PARK7, PARP1, PARP12, PARP3, PARS2, PATL1, PAWR, PAX6, PAX8, PBXIP1, PC, PCBP1, PCBP2, PCBP3, PCCA, PCCB, PCDHB16, PCF11, PCID2, PCK2, PCM1, PCMT1, PCNA, PCNP, PCYT2, PDAP1, PDCD6, PDCD6IP, PDE12, PDE4A, PDHA1, PDHB, PDIA3, PDIA4, PDIA6, PDK1, PDK3, PDLIM1, PDLIM5, PDP2, PDPR, PDS5A, PDSS2, PDXDC1, PDXK, PDZK1, PEBP1, PEG10, PELO, PFAS, PFDN2, PFKM, PFKP, PFN1, PFN2, PGAM1, PGAM2, PGAM4, PGD, PGK1, PGK2, PGM1, PGM2, PGM3, PGP, PGRMC1, PHB1, PHB2, PHF5A, PHF6, PHGDH, PHPT1, PHYHIPL, PICALM, PIN1, PIN4, PIP, PIP4K2C, PIR, PITPNB, PITRM1, PKM, PKN2, PKP1, PKP2, PKP3, PLA2G4D, PLAA, PLCG1, PLEC, PLGLB1, PLIN2, PLIN3, PLN, PLPBP, PLRG1, PLS3, PM20D2, PMM2, PMPCA, PMPCB, PNKP, PNMA5, PNN, PNO1, PNP, PNPT1, PODXL, POF1B, POGZ, POLD1, POLDIP2, POLDIP3, POLG, POLR2A, POLR2B, POLRMT, PON2, POR, PPA1, PPA2, PPHLN1, PPIA, PPIB, PPID, PPIF, PPIL1, PPIL4, PPL, PPM1G, PPOX, PPP1CA, PPP1CB, PPP1CC, PPP1R11, PPP1R12A, PPP1R7, PPP1R8, PPP2CA, PPP2CB, PPP2R1A, PPP2R2A, PPP4C, PPP6C, PPWD1, PQBP1, PRDX1, PRDX2, PRDX3, PRDX4, PRDX5, PRDX6, PREP, PRKACB, PRKAR1A, PRKAR2A, PRKCA, PRKCSH, PRKDC, PRKRA, PRMT1, PRORP, PRP4K, PRPF19, PRPF31, PRPF38A, PRPF4, PRPF40A, PRPF6, PRPF8, PRPS1, PRPS2, PRRC2A, PRRC2C, PRSS3, PRXL2A, PSAT1, PSMA1, PSMA2, PSMA3, PSMA4, PSMA5, PSMA6, PSMA7, PSMB1, PSMB2, PSMB3, PSMB5, PSMB6, PSMB7, PSMC1, PSMC2, PSMC3, PSMC4, PSMC5, PSMC6, PSMD1, PSMD11, PSMD12, PSMD13, PSMD14, PSMD2, PSMD3, PSMD4, PSMD5, PSMD6, PSMD7, PSME1, PSME2, PSME3, PSMG1, PSPC1, PSPH, PTBP1, PTBP2, PTBP3, PTCD1, PTCD3, PTDSS1, PTGES2, PTGES3, PTGR1, PTMA, PTPA, PTPN1, PTPN11, PTPN4, PUF60, PUM1, PUM2, PURA, PURB, PUS1, PUS7, PVALB, PYCR1, PYCR2, PYCR3, PYGB, PYGL, PYGM, PYM1, QARS1, QDPR, QKI, QNG1, QRICH2, QRSL1, QTRT1, RAB10, RAB11A, RAB14, RAB1A, RAB1B, RAB21, RAB2A, RAB4A, RAB5A, RAB5B, RAB5C, RAB6A, RAB6B, RAB6D, RAB7A, RAB8A, RAB8B, RABGGTB, RACK1, RAD23B, RALB, RALY, RAN, RANBP1, RANGAP1, RAP1A, RARS1, RARS2, RAVER1, RAVER2, RB1, RBBP4, RBBP7, RBFOX2, RBKS, RBM10, RBM12, RBM12B, RBM14, RBM15, RBM15B, RBM17, RBM22, RBM23, RBM25, RBM26, RBM3, RBM33, RBM39, RBM4, RBM42, RBM45, RBM47, RBM4B, RBM6, RBM8A, RBMS1, RBMS2, RBMX, RBMXL1, RBPMS, RBPMS2, RC3H1, RCC1, RCC1L, RCC2, RCN2, RCOR2, RDH11, RDX, RECQL, REEP6, REXO2, RFC2, RFC3, RFC4, RHOA, RHOC, RIPOR1, RNF20, RNF213, RNF214, RNH1, RNMT, RNPS1, RO60, ROCK1, RPA1, RPA2, RPL10, RPL10A, RPL11, RPL12, RPL13, RPL13A, RPL14, RPL15, RPL17, RPL18, RPL18A, RPL19, RPL21, RPL22, RPL23, RPL23A, RPL24, RPL26, RPL27, RPL27A, RPL28, RPL29, RPL3, RPL30, RPL31, RPL34, RPL35, RPL36, RPL36A, RPL37A, RPL38, RPL4, RPL5, RPL6, RPL7, RPL7A, RPL8, RPL9, RPLP0, RPLP1, RPN1, RPN2, RPRD1B, RPS10, RPS11, RPS12, RPS13, RPS14, RPS15, RPS15A, RPS16, RPS17, RPS18, RPS19, RPS2, RPS20, RPS21, RPS23, RPS24, RPS25, RPS26, RPS27, RPS27A, RPS27L, RPS28, RPS29, RPS3, RPS3A, RPS4X, RPS5, RPS6, RPS6KA3, RPS7, RPS8, RPS9, RPSA, RPUSD3, RRBP1, RRM1, RRM2, RRP9, RSRC2, RSRP1, RSU1, RTCA, RTCB, RTN4, RTN4IP1, RTRAF, RUFY3, RUVBL1, RUVBL2, S100A1, S100A11, S100A14, S100A16, S100A4, S100A6, S100A7, S100A7A, S100A8, S100A9, S100P, SACM1L, SAE1, SAFB, SAFB2, SAMD4B, SAMHD1, SAP18, SAP30BP, SAR1A, SARDH, SARNP, SARS2, SART1, SART3, SBDS, SBSN, SCAF11, SCAF4, SCAF8, SCCPDH, SCFD1, SCIN, SCRN2, SDF2L1, SDHA, SDHAF2, SDHB, SEC13, SEC22B, SEC23A, SEC23B, SEC24A, SEC24C, SEC31A, SEC61A1, SEC61B, SEC63, SECISBP2, SELENOO, SELPLG, SEMG1, SEPTIN10, SEPTIN11, SEPTIN2, SEPTIN6, SEPTIN7, SEPTIN8, SEPTIN9, SERBP1, SERPINB1, SERPINB12, SERPINB3, SERPINB4, SERPINB5, SERPINB6, SERPINH1, SET, SETD3, SF1, SF3A1, SF3A2, SF3A3, SF3B1, SF3B2, SF3B3, SF3B4, SF3B6, SFN, SFPQ, SFXN1, SGTA, SH3BGRL, SH3BGRL3, SHFL, SHMT1, SHMT2, SHTN1, SIGLEC7, SIGLEC9, SIRT3, SIRT5, SKIC2, SKIC3, SKP1, SLC25A1, SLC25A10, SLC25A11, SLC25A13, SLC25A15, SLC25A20, SLC25A3, SLC25A5, SLC25A6, SLC30A1, SLC38A2, SLC39A14, SLC39A7, SLCO2A1, SLIRP, SLTM, SMARCA1, SMARCA4, SMARCA5, SMARCC1, SMC1A, SMC2, SMC3, SMC4, SMG1, SMG6, SMG8, SMS, SMU1, SND1, SNRNP200, SNRNP40, SNRNP70, SNRPA, SNRPA1, SNRPB, SNRPB2, SNRPC, SNRPD1, SNRPD2, SNRPD3, SNRPE, SNRPF, SNRPG, SNRPN, SNTB1, SNU13, SNW1, SNX1, SNX2, SNX5, SNX6, SNX8, SOAT1, SOD2, SON, SORBS3, SORD, SPAG17, SPATS2, SPATS2L, SPCS2, SPR, SPRYD4, SPTAN1, SPTBN1, SPTLC1, SQSTM1, SRBD1, SREBF2, SREK1, SRI, SRP14, SRP54, SRP68, SRP72, SRP9, SRPK1, SRPRA, SRPRB, SRR, SRRM1, SRRM2, SRRT, SRSF1, SRSF10, SRSF11, SRSF12, SRSF2, SRSF3, SRSF4, SRSF5, SRSF6, SRSF7, SRSF9, SSB, SSBP1, SSR1, SSR3, SSR4, SSRP1, ST13, STAG2, STAT1, STAT3, STATH, STAU1, STAU2, STIP1, STK24, STMN1, STMN2, STOML2, STRAP, STRBP, STT3A, STT3B, STX7, SUB1, SUCLA2, SUCLG1, SUCLG2, SUGP2, SUGT1, SULT2A1, SULT2B1, SUMO2, SUPT16H, SUPT5H, SUPT6H, SUPV3L1, SURF2, SURF4, SYMPK, SYNCRIP, SYNE2, TACO1, TAF15, TAGLN2, TALDO1, TARDBP, TARS1, TARS2, TASOR, TBCA, TBCB, TBCD, TBCE, TBL2, TCEA1, TCERG1, TCP1, TDRD3, TECR, TERF2IP, TES, TFAM, TFB2M, TFRC, TGM1, TGM2, TGM3, THEM4, THNSL1, THOC2, THOC6, THRAP3, THUMPD1, THUMPD3, TIA1, TIAL1, TIMM44, TIMM50, TIPRL, TJP2, TKT, TLN1, TMCO1, TMED10, TMED5, TMED9, TMEM109, TMEM209, TMEM214, TMEM33, TMEM40, TMF1, TMPO, TMT1A, TMX2, TNNC2, TNNI2, TNNT3, TNPO1, TNPO2, TNPO3, TNRC6B, TOLLIP, TOMM22, TOMM34, TOMM70, TOP1, TOP2A, TOP2B, TOP3B, TOR1AIP1, TPD52L2, TPI1, TPM1, TPM2, TPM3, TPM4, TPR, TPT1, TRA2A, TRA2B, TRAM1, TRANK1, TRAP1, TRIM25, TRIM28, TRIM4, TRIM56, TRIM71, TRIP10, TRIP12, TRIP13, TRMT1, TRMT10C, TRMT112, TRMT6, TRMT61B, TRMU, TRNT1, TRPV3, TSFM, TSLIG3A, TSLIG3B, TSN, TSNAX, TSR1, TST, TTLL12, TTN, TUBA1A, TUBA1B, TUBA1C, TUBA4A, TUBAL3, TUBB, TUBB2A, TUBB2B, TUBB3, TUBB4A, TUBB4B, TUBB6, TUBB8, TUBG1, TUBGCP5, TUFM, TUT4, TUT7, TWF1, TWF2, TXLNA, TXN, TXN2, TXNDC17, TXNDC5, TXNL1, TXNRD1, TXNRD2, TYMP, U2AF1, U2AF2, U2SURP, UAP1, UBA1, UBA2, UBA5, UBAP2, UBAP2L, UBE2D2, UBE2I, UBE2K, UBE2L3, UBE2L6, UBE2M, UBE2N, UBE2NL, UBE2V1, UBP1, UBQLN2, UBR4, UBXN1, UBXN4, UCHL1, UCHL3, UFD1, UFL1, UGDH, UGGT1, UGP2, UHRF1, UMPS, UNG, UPF1, UPP1, UQCRC1, UQCRC2, UQCRFS1, UROD, USO1, USP10, USP14, USP39, USP5, USP7, USP9X, VAPA, VARS1, VASP, VAT1, VAV2, VBP1, VCL, VCP, VDAC1, VDAC2, VDAC3, VIL1, VIM, VIP, VIRMA, VPS26A, VPS29, VPS35, VPS36, VPS4B, VTA1, VWA8, WARS1, WARS2, WASL, WBP11, WBP2, WDR1, WDR12, WDR33, WDR5, WDR82, WDR87, WTAP, XAB2, XPNPEP3, XPO1, XPO5, XPOT, XRCC1, XRCC5, XRCC6, XRN1, XRN2, YARS1, YARS2, YBX1, YBX3, YLPM1, YTHDC1, YTHDC2, YTHDF1, YTHDF2, YTHDF3, YWHAB, YWHAE, YWHAG, YWHAH, YWHAQ, YWHAZ, ZC3H11A, ZC3H14, ZC3H15, ZC3H18, ZC3H4, ZC3H7A, ZC3H7B, ZC3HAV1, ZC3HAV1L, ZC4H2, ZCCHC3, ZFR, ZMPSTE24, ZNF207, ZNF326, ZNF385B, ZNF438, ZNF598, ZNF638, ZNF713, ZNF749, ZNF787, ZRANB1, ZSWIM8, ZYX

Column: mmc3.xls-Cross_Virus_ChIRP-MS-gene_y
Genes (1088): AASDHPPT, ABCE1, ABCF1, ABCF3, ABR, ACAA2, ACACA, ACACB, ACADM, ACIN1, ACLY, ACO2, ACOT7, ACOT9, ACTC1, ACTN1, ACTN4, ACTR1A, ACTR2, ACTR3, ADAR, ADH5, ADPRS, ADSL, AGO1, AHCY, AHNAK, AHSA1, AHSG, AIMP1, AIMP2, AKAP1, AKAP8, AKAP8L, AKR1A1, AKR1B1, AKR1C3, AKR7L, ALB, ALDH1A1, ALDH1B1, ALDOC, ALKBH5, ALPK2, ALYREF, ANKMY1, ANP32B, ANP32E, ANXA1, ANXA11, ANXA3, ANXA4, ANXA5, ANXA6, ANXA7, AP1G1, AP3D1, AP3M1, API5, APOBEC3F, APOBEC3G, ARCN1, ARF1, ARF4, ARF5, ARHGAP1, ARHGAP23, ARHGDIA, ARHGEF1, ARIH2, ARL6IP4, ARL6IP5, ARPC1B, ARPC2, ARPC4, ASNS, ASRGL1, ATP2A1, ATP5F1A, ATP5F1B, ATP6V1A, ATP6V1C1, ATP8A1, ATXN10, ATXN2, ATXN2L, BANF1, BAZ1A, BCAS2, BCLAF1, BDH2, BICC1, BLVRA, BLZF1, BPNT1, BTF3, BUB3, BUD31, BZW1, BZW2, C1QBP, C1orf35, C8orf33, CA2, CACTIN, CACYBP, CAD, CALR, CALU, CAND1, CANX, CAP1, CAPG, CAPN1, CAPN2, CAPNS1, CAPRIN1, CAPZA1, CAPZA2, CAPZB, CARM1, CARS1, CAST, CBR1, CBR3, CBX3, CCAR2, CCDC124, CCT2, CCT3, CCT4, CCT5, CCT6A, CCT7, CCT8, CD2BP2, CDC37, CDC40, CDC42, CDC5L, CDK2, CDK6, CDKN2AIP, CDV3, CELF1, CENPV, CEP170, CEP290, CFAP20, CHMP4B, CHORDC1, CHTOP, CIAPIN1, CIRBP, CKAP4, CKAP5, CLIC1, CLIC4, CLTC, CLTCL1, CLUH, CNBP, CNDP2, CNN3, CNOT1, CNOT9, COASY, COL1A2, COPA, COPB1, COPB2, COPG1, COPS3, CORO1B, CORO1C, CPNE1, CPNE2, CPNE3, CPSF1, CPSF3, CPSF6, CPSF7, CRIP2, CRKL, CROCC, CRYZ, CS, CSDE1, CSE1L, CSNK1A1, CSRP1, CSTF2, CTNNA1, CTNNBL1, CTPS1, CTSL, CTTN, CWC15, CWC22, CWC27, CYFIP1, CYP3A5, CYRIB, DAP3, DARS1, DAZAP1, DBN1, DBNL, DCLK1, DDB1, DDOST, DDX1, DDX17, DDX23, DDX39A, DDX39B, DDX3X, DDX3Y, DDX41, DDX42, DDX47, DDX5, DDX56, DDX6, DECR1, DENR, DHDH, DHFR, DHX15, DHX30, DHX36, DHX38, DHX57, DHX9, DIMT1, DIS3, DIS3L2, DKC1, DLD, DNAAF5, DNAJB1, DNAJC7, DNAJC9, DNM2, DNMBP, DNMT1, DPYD, DPYSL2, DPYSL3, DRG1, DRG2, DSG1, DSP, DSTN, DUSP3, DYNC1H1, DYNC1I2, ECHDC1, ECHS1, ECPAS, EDC3, EDC4, EDF1, EEF1A1, EEF1A2, EEF1D, EEF1G, EEF2, EFHD2, EFTUD2, EIF1AY, EIF2A, EIF2AK2, EIF2B3, EIF2S1, EIF3L, EIF3M, EIF4A1, EIF4A2, EIF4E, EIF4G1, EIF4G2, EIF4G3, EIF4H, EIF5, EIF5B, ELAVL1, EMD, EMG1, ENO1, ENO3, EPB41L1, EPB41L2, EPRS1, EPS8L2, ERAL1, ERH, ERI1, ERLIN1, ERP44, ESD, ESYT1, ETFA, ETFB, ETV3, EWSR1, EXOSC3, EZR, FAM120A, FAM120C, FAM50A, FARSA, FARSB, FASN, FASTKD2, FAU, FBL, FBXW12, FDXR, FEN1, FERMT2, FES, FH, FKBP4, FLII, FLNA, FLNB, FLNC, FMR1, FN1, FN3KRP, FSCN1, FUBP1, FUBP3, FUS, FXR1, FXR2, FYTTD1, G3BP1, G3BP2, G6PD, GADD45GIP1, GALK1, GALK2, GARS1, GART, GCLM, GCN1, GDI1, GDI2, GEMIN5, GFAP, GFPT1, GIGYF2, GIPC1, GLOD4, GLRX3, GMPS, GNB1, GNB2, GNL1, GOLGA3, GOT1, GOT2, GPI, GRB7, GRSF1, GSK3B, GSN, GSPT1, GSTP1, GTF2E1, GTF2I, GTPBP1, GTPBP10, H1-10, H1-2, H1-3, H1-4, H2AC14, HABP4, HADH, HADHA, HAGH, HARS1, HAT1, HDGF, HDLBP, HEATR6, HELZ, HEXIM1, HINT1, HKDC1, HMGB2, HMGCL, HMGN1, HNRNPA0, HNRNPA1, HNRNPC, HNRNPD, HNRNPDL, HNRNPH1, HNRNPH2, HNRNPH3, HNRNPL, HNRNPLL, HNRNPM, HNRNPR, HNRNPU, HNRNPUL1, HP1BP3, HSD17B2, HSDL2, HSP90AB1, HSP90B1, HSPA2, HSPA4, HSPA5, HSPA8, HSPA9, HSPB1, HSPD1, HSPH1, HYAL1, IDH1, IDH2, IGBP1, IGF2BP2, IGF2BP3, IK, ILF3, ILK, ILKAP, INF2, IPO5, IPO7, IQGAP1, IST1, ITGB1, JPT2, JUP, KARS1, KBTBD11, KHDRBS1, KHDRBS3, KHSRP, KIAA1755, KIF1A, KIF5B, KLC1, KLC2, KLC4, KPNA2, KPNB1, KRT1, KRT10, KRT14, KRT15, KRT16, KRT17, KRT2, KRT3, KRT5, KRT6A, KRT7, KRT73, KRT75, KRT76, KRT9, KTN1, LANCL1, LANCL2, LAP3, LARP1, LARP4, LARP4B, LARP7, LARS1, LASP1, LETM1, LGALS1, LGALS3, LIG3, LIMS1, LMAN2, LMCD1, LMNA, LONP1, LONRF1, LRBA, LRIT1, LRRC40, LRRC47, LRRC59, LSG1, LSM1, LSM12, LSM14A, LSM2, LTA4H, LUC7L, LUC7L2, LUC7L3, MACF1, MAGOH, MAP1B, MAP1S, MAPK1, MAPK3, MAPRE1, MAPRE3, MAT2A, MAT2B, MBNL1, MBNL2, MCAT, MCCC1, MCCC2, MCM2, MCM3, MCM5, MCM6, MCM7, MDH1, MDH2, MEMO1, METAP2, METTL16, MGST3, MICALL1, MIF, MITD1, MKNK2, MLEC, MOB1B, MOGS, MOV10, MRPL10, MRPL2, MRPL3, MRPL37, MRPL38, MRPL39, MRPS15, MRPS2, MRPS30, MRPS34, MRPS35, MRPS5, MRPS7, MRPS9, MSH2, MSH6, MSI1, MSI2, MSN, MTDH, MTHFD1, MTIF2, MTPN, MTREX, MYADM, MYEF2, MYH10, MYH14, MYH9, MYL12A, MYL6B, MYO5A, MYOF, NAA10, NAA15, NAGK, NANS, NAP1L1, NAP1L4, NAPA, NAPRT, NARS1, NCAPD2, NCAPG, NCBP1, NCBP3, NCKAP1, NCOA5, NDRG1, NEMF, NF2, NLE1, NME2, NMRAL1, NMT1, NOB1, NPEPPS, NPLOC4, NPM1, NPM3, NRAP, NSF, NSFL1C, NSUN2, NSUN5, NTMT1, NUCLEOLIN, NUDC, NUDCD1, NUDCD2, NUDT21, NUFIP2, NUMA1, NXF1, NXN, OARD1, OAS3, OGFR, OGT, OLA1, OR5AK2, OTUB1, OTUD4, OXSR1, P4HB, PA2G4, PABPC1, PABPC4, PABPN1, PAFAH1B1, PAFAH1B3, PALLD, PAPSS1, PARK7, PARP1, PARP12, PARP3, PAWR, PAX6, PAX8, PC, PCBP1, PCCA, PCCB, PCF11, PCID2, PCK2, PCM1, PCNA, PCYT2, PDCD6, PDCD6IP, PDE12, PDIA3, PDIA4, PDIA6, PDLIM5, PDS5A, PDXK, PDZK1, PEG10, PELO, PFKM, PFKP, PFN1, PGAM4, PGD, PGK2, PGM1, PGM2, PHF6, PHGDH, PHPT1, PHYHIPL, PICALM, PIN1, PIP4K2C, PITPNB, PLEC, PLIN3, PLRG1, PMM2, PNKP, PNN, PNP, POLD1, POLDIP3, PPP1CA, PPP1CB, PPP1CC, PPP1R11, PPP1R12A, PPP1R8, PPP2CB, PPP2R1A, PPP2R2A, PPWD1, PQBP1, PRDX1, PRDX5, PRDX6, PRKACB, PRKCA, PRKDC, PRMT1, PRP4K, PRPF19, PRPF31, PRPF4, PRPF40A, PRPF6, PRPF8, PRPS2, PSMA3, PSMA4, PSMA7, PSMC2, PSMC5, PSMC6, PSMD1, PSMD11, PSMD12, PSMD13, PSMD14, PSMD2, PSMD3, PSMD5, PSMD6, PSME2, PSME3, PSPC1, PTBP1, PTBP3, PTCD3, PTPN4, PUF60, PUM1, PUM2, PURA, PURB, PUS1, PUS7, PYCR3, PYGB, PYM1, QARS1, QKI, QNG1, QTRT1, RAB10, RAB11A, RAB21, RAB2A, RAB5C, RAB6B, RAB7A, RACK1, RALY, RAN, RANBP1, RARS1, RAVER2, RB1, RBBP7, RBFOX2, RBKS, RBM10, RBM12B, RBM15, RBM15B, RBM17, RBM23, RBM25, RBM26, RBM3, RBM33, RBM39, RBM45, RBM47, RBM4B, RBM6, RBM8A, RBMS1, RBMS2, RBPMS, RCC1, RCC2, RCOR2, RECQL, RFC2, RHOA, RIPOR1, RNF20, RNF213, RNH1, RNMT, RO60, RPA1, RPL10A, RPL15, RPL27, RPL27A, RPL30, RPL5, RPL8, RPLP0, RPN1, RPS12, RPS13, RPS14, RPS16, RPS19, RPS20, RPS21, RPS23, RPS3, RPS3A, RPS4X, RPS5, RPS6, RPS6KA3, RPS8, RPSA, RRBP1, RRM1, RRP9, RSRC2, RSRP1, RSU1, RTCA, RTCB, RTRAF, RUVBL1, RUVBL2, S100A1, S100A4, S100A6, SAE1, SAFB, SAFB2, SAMHD1, SAP18, SAR1A, SARNP, SART1, SART3, SBDS, SCAF4, SCFD1, SCIN, SCRN2, SEC22B, SEC23A, SEC61A1, SEPTIN10, SEPTIN11, SEPTIN2, SEPTIN7, SEPTIN8, SEPTIN9, SERBP1, SERPINB1, SERPINB6, SERPINH1, SETD3, SF1, SF3A1, SF3A3, SF3B1, SF3B2, SF3B3, SF3B4, SFN, SFPQ, SH3BGRL, SH3BGRL3, SHFL, SHMT1, SHMT2, SIGLEC9, SIRT5, SLC25A3, SLC25A5, SLTM, SMARCA5, SMC2, SMC4, SMS, SND1, SNRNP200, SNRNP40, SNRNP70, SNRPA, SNRPA1, SNRPB, SNRPC, SNRPD1, SNRPD2, SNRPD3, SNRPF, SNW1, SNX1, SNX2, SNX5, SNX6, SNX8, SORBS3, SPATS2L, SPTAN1, SPTBN1, SPTLC1, SQSTM1, SRBD1, SRI, SRP14, SRP68, SRR, SRRM1, SRRM2, SRRT, SRSF1, SRSF11, SRSF12, SRSF2, SRSF3, SRSF4, SRSF5, SRSF6, SRSF7, SRSF9, SSB, SSBP1, SSRP1, ST13, STAT1, STAT3, STAU1, STAU2, STIP1, STK24, STRAP, STRBP, SUCLG1, SUCLG2, SUGP2, SUGT1, SUPT16H, SUPT5H, SURF2, SURF4, SYMPK, SYNCRIP, TAF15, TAGLN2, TALDO1, TARS1, TASOR, TBCB, TBCD, TBL2, TCEA1, TCERG1, TCP1, TDRD3, TES, TFAM, TGM2, THOC6, THRAP3, THUMPD1, TIA1, TIAL1, TIMM44, TKT, TLN1, TMEM209, TNPO1, TNPO2, TNPO3, TOMM34, TOP1, TOP2B, TPI1, TPM1, TPM3, TPR, TPT1, TRA2A, TRA2B, TRAP1, TRIM25, TRIM28, TRIM4, TRIM56, TRIP10, TRIP13, TSLIG3B, TSR1, TTLL12, TUBA1A, TUBA1B, TUBA1C, TUBB2A, TUBB3, TUBB4A, TUBB4B, TUBB6, TUBG1, TUBGCP5, TUFM, TWF1, TWF2, TXNDC17, TXNDC5, TXNL1, TXNRD1, U2AF2, U2SURP, UAP1, UBA1, UBAP2, UBAP2L, UBE2M, UBE2NL, UBQLN2, UBR4, UBXN1, UFD1, UGDH, UGP2, UPF1, UPP1, USO1, USP10, USP14, USP39, USP5, USP7, USP9X, VARS1, VASP, VAT1, VCL, VCP, VDAC3, VIM, VIP, VPS26A, VPS35, VPS36, VPS4B, VTA1, WARS1, WASL, WBP2, WDR1, WDR33, WDR5, WDR87, XPO1, XPO5, XRCC5, XRCC6, XRN1, XRN2, YBX3, YLPM1, YTHDC1, YTHDC2, YTHDF2, YTHDF3, YWHAB, YWHAG, YWHAH, YWHAQ, YWHAZ, ZC3H14, ZC3H15, ZC3H18, ZC3H4, ZC3H7A, ZC3HAV1, ZC3HAV1L, ZCCHC3, ZFR, ZNF207, ZNF326, ZNF385B, ZNF438, ZNF638, ZYX

Column: mmc7.csv--GENE
Caption: protein interactions and identified a list of 113 interactome proteins targeted by 275 compounds (**Table S7**)  Table S7. ChIRP-MS overlap with DrugCentral database, related to Figure 5Intersection of SARS-CoV-2 expanded interactome and a database of drug targets from DrugCentral (https://drugcentral.org/)
Genes (113): ABAT, ACLY, AGL, AHCY, AKR1A1, AKR1B1, ALAS1, ALB, ALDH1A1, ANXA1, APEX1, ASS1, BLVRB, CA3, CAMK2D, CBR1, CDK1, CDK11A, CDK18, CDK2, CDK6, CMPK1, COQ8A, CSK, CSNK2A1, CTSD, DMD, DNMT1, DPYD, DPYSL2, DTYMK, EBP, EIF4E, FABP1, FABP5, FASN, FDFT1, FDPS, FKBP1A, FKBP3, FKBP4, G6PD, GART, GLUD2, GLUL, GOT1, GSK3B, GSR, GSTP1, HDAC1, HSD17B2, HSP90AA1, HSPA8, HUNK, IDH1, IMPDH2, LAP3, LDHA, LGALS3, MAP2K2, MAPK1, MDH1, METAP1, METAP2, MKNK2, MMAB, MT-CO2, MTOR, MTTP, NAMPT, NQO1, PARP1, PCMT1, PCNA, PDE4A, PKN2, PNP, PPIA, PPIB, PPID, PREP, PRKACB, PRKDC, PRMT1, PRP4K, PRPS1, PSAT1, PSMA1, PSMB1, PSMB2, PSMB5, PTPN1, PYGL, RPS6KA3, RRM1, S100P, SF3B3, SHMT1, SIRT3, SLC25A13, SLC25A5, SLC25A6, SOAT1, SORD, TKT, TOP1, TUBB, TUBB3, TUBB4B, TXNRD1, UMPS, VCP, XPO1
